Paper: PMC10298292
Gene lists read by software from the paper's tables and supplementary files (Rummagene). Names were converted to human gene symbols, whatever the organism studied; row order is not kept.

Column: ijms-24-09836.pdf-0-Unnamed_0
Genes (13): ACIN1, AMPH, ATG16L1, AUTS2, CDC27, DMXL2, DPY30, PARD3B, PICALM, RNF34, SYN3, TRAF7, ZNF687

Column: ijms-24-09836.pdf-0-Unnamed_2
Genes (13): EPB41, EPN1, FLNB, GPHN, GRK1, JPT1, MAP7D1, MTMR2, PCBP1, PITPNM1, PKN1, PPP6R2, RNF20

Column: ijms-24-09836.pdf-1-Unnamed_0
Genes (7): CCDC88A, CTBP2, NKTR, NONO, RBM8A, SMPD3, SNX2

Column: ijms-24-09836.pdf-1-Unnamed_2
Genes (7): ARHGAP21, CIC, LIN37, PABIR1, PRKG1, SLC20A2, TSC22D1
